Paper: PMC8473914
Gene lists read by software from the paper's tables and supplementary files (Rummagene). Names were converted to human gene symbols, whatever the organism studied; row order is not kept.

Column: DataSheet1.docx-0-Name
Caption: Click here for additional data file
Genes (7): CXCL13, HDAC6, IL10, IL13, IL4, IL5, SIRT1

Column: DataSheet1.docx-1-Name; fphar-12-691279.nxml--Name
Caption: Click here for additional data file
Genes (11): BECN1, CD163, CXCL13, GATA3, HDAC6, MAPK8, SIRT1, TBX21, TLR2, TLR4, TSG101
